Paper: PMC8325823
Gene lists read by software from the paper's tables and supplementary files (Rummagene). Names were converted to human gene symbols, whatever the organism studied; row order is not kept.

Column: 13223_2021_584_MOESM1_ESM.xlsx-platelets-genes
Caption: detected when comparing other asthma cells or biopsies with control samples, including CD4+, CD8+, CD**1**  Additional file 1: Table S1. Full results of differential expression analysis
Genes (1496): ABCC3, ABCC4, ABHD16A, ABI1, ABLIM1, ABLIM3, ABRAXAS1, ABTB1, ABTB3, ACADVL, ACCS, ACER3, ACOT7, ACP1, ACRBP, ACSBG1, ACSS2, ACTB, ACTG1, ACTN1, ACTR10, ACTR1A, ACTR2, ACTR3, ACTRT1, ACVR1, ADAR, ADCY3, ADD1, ADD3, ADIPOR1, ADIPOR2, AFAP1, AFMID, AFTPH, AGBL5, AGPAT1, AHR, AHSP, AIDA, AIRE, AK3, AKIP1, AKIRIN2, AKR1D1, AKR7A2, AKT1, ALAS2, ALDH9A1, ALDOA, ALKBH5, ALOX12, AMD1, AMFR, AMY1C, AMZ2, ANAPC5, ANGPT1, ANKRD30B, ANKRD9, ANO6, ANP32B, ANTXR2, ANXA7, AP1S2, AP2M1, AP2S1, APP, AQP10, ARB2A, ARF1, ARF3, ARF4, ARF5, ARHGAP18, ARHGAP21, ARHGAP45, ARHGDIB, ARHGEF3, ARL16, ARL2, ARL5A, ARL6IP1, ARL6IP5, ARL8B, ARMCX3, ARMCX6, ARPC1A, ARPC1B, ARPC2, ARPC3, ARPC4, ARPC5, ARPP19, ARRB1, ASAP1, ASAP2, ASCC2, ASH2L, ATF4, ATL1, ATOX1, ATP2A3, ATP5F1A, ATP5F1B, ATP5ME, ATP5MF, ATP5MG, ATP5MJ, ATP5PB, ATP5PD, ATP5PF, ATP6AP1, ATP6AP2, ATP6V0C, ATP6V0E1, ATP6V1A, ATP6V1B2, ATP6V1D, ATP6V1E1, ATP6V1F, ATP6V1G1, ATP9A, ATPAF1, AURKAIP1, AZIN1, B2M, BAMBI, BASP1, BBOF1, BCAP31, BCL2L1, BCL2L2, BECN1, BEGAIN, BEND2, BEX3, BEX4, BICD2, BID, BLOC1S6, BLVRB, BLZF1, BMI1, BMP6, BNIP2, BNIP3L, BRD2, BRK1, BRWD1, BSCL2, BSDC1, BTBD2, BTBD6, BTF3, BTG1, BTK, BTN3A2, BUD31, C12orf57, C12orf76, C19orf12, C19orf33, C1orf198, C21orf58, C2orf69, C6orf62, C9orf78, CA1, CA2, CAB39, CABP5, CALD1, CALM1, CALM2, CALM3, CAMLG, CAP1, CAPN1, CAPNS1, CAPZA2, CAPZB, CARD19, CASP2, CASP3, CASP4, CATSPER2, CAV2, CAVIN2, CCBE1, CCDC92, CCDC9B, CCL5, CCM2, CCND3, CCNDBP1, CCNG1, CCNI, CCNY, CCPG1, CCR6, CCT2, CD14, CD151, CD226, CD247, CD36, CD44, CD47, CD63, CD68, CD7, CD74, CD79A, CD79B, CD81, CD9, CD99, CDAN1, CDC14B, CDC16, CDC37, CDC42, CDC42SE2, CDH6, CDK19, CDK2AP1, CDK5RAP2, CDKN1A, CDKN2D, CEP19, CEP20, CERS2, CETN2, CETP, CFAP161, CFAP418, CFL1, CFLAR, CGGBP1, CGRRF1, CHCHD2, CHD1L, CHD9, CHIC2, CHLSN, CHMP1B, CHMP4B, CHMP5, CHSY1, CIB1, CIRBP, CKLF, CLCN3, CLDN14, CLDN5, CLEC1B, CLEC2D, CLIC1, CLIC4, CLIP1, CMC2, CMIP, CMPK1, CMTM3, CMTM5, CMTM6, CNN2, CNST, COMMD7, COMT, COPA, COPS3, CORO1C, COTL1, COX4I1, COX6C, COX7A2, COX7A2L, COX7C, COXFA4, CPQ, CRAT, CRBN, CRCP, CREB1, CREG1, CRKL, CRYL1, CS, CSF2RA, CSF3R, CSK, CSNK1G2, CST3, CTCFL, CTDSP1, CTDSP2, CTDSPL, CTNNA1, CTNNAL1, CTNS, CTSA, CTSB, CTSF, CTTN, CX3CR1, CXCL16, CXCL5, CXXC1, CYB5D2, CYB5R1, CYB5R3, DAAM1, DAB2, DAD1, DAP, DAPP1, DARS1, DAZAP2, DBN1, DBNL, DCAF12, DCAF6, DCAKD, DCK, DCP2, DCTN2, DDOST, DDX17, DDX3X, DDX5, DEDD, DEFA1B, DENND4C, DENND6B, DERA, DGCR2, DGKD, DGUOK, DHRS3, DHRS7, DIAPH1, DIPK1B, DMC1, DMTN, DNAJB2, DNAJB6, DNAJC15, DNAJC28, DNAJC8, DNAJC9, DNM3, DNMT1, DOK2, DPY19L1, DPYD, DPYSL5, DRAP1, DSE, DSTN, DTWD2, DUSP1, DUSP19, DUSP22, DUSP28, DUSP3, DYNLL1, DYNLRB1, DYNLT1, DYRK1A, E2F2, E2F3, EEF1A1, EEF1B2, EEF2, EFCAB14, EFHC2, EFHD2, EGF, EGLN2, EHD1, EHD3, EID2B, EIF1, EIF1B, EIF2AK1, EIF2B2, EIF3B, EIF3E, EIF3L, EIF4A2, EIF4G2, EIF4G3, EIF4H, ELF1, ELMO1, ELOB, ELOVL7, EMC3, EMD, ENDOD1, ENKUR, ENO1, EPB41L3, EPN1, ERAP2, ERICH1, ERN1, ERP29, ESAM, ESD, ETFA, ETFRF1, ETS1, ETV6, EVL, EWSR1, F11R, F13A1, F2R, FAH, FAM107B, FAM110A, FAM120A, FAM177A1, FAM20B, FAM32A, FAM50A, FAM89B, FARSB, FAU, FAXDC2, FBLN1, FBXO7, FCER1G, FCN1, FDFT1, FERMT3, FEZ2, FGD3, FHL1, FHL2, FKBP1A, FKTN, FLI1, FLOT2, FOXJ2, FOXN3, FOXO3, FOXO4, FRMD3, FSTL1, FTH1, FTL, FXYD5, FYB1, FYN, G3BP2, G6PD, GABARAPL2, GABPB2, GADD45A, GAK, GAPDH, GAS2L1, GATAD2A, GBP2, GCOM1, GDI2, GET1, GFI1B, GFOD1, GGA1, GHITM, GIMAP4, GJC1, GLA, GLRX5, GMFG, GMPR, GNA13, GNA15, GNAI2, GNAQ, GNAS, GNAZ, GNB1, GNB5, GNG11, GNG8, GNLY, GNS, GOLGA7, GOLPH3, GP1BA, GP6, GP9, GPD1L, GPR137, GPX1, GPX4, GRAP2, GRB14, GRIPAP1, GRK2, GRK5, GSDMA, GSK3B, GSN, GSPT1, GSTM1, GSTM2, GSTO1, GSTP1, GTF2A2, GTF2H5, GTF3A, GTF3C6, GUCD1, GUCY1A1, GUCY1B1, GUK1, GYPC, GZMA, GZMB, H1-0, H1-2, H2AC11, H2AC18, H2AC19, H2AC20, H2AC6, H2AC8, H2AJ, H2AZ1, H2BC11, H2BC12, H2BC21, H2BC5, H2BC9, H3-3A, H3-3B, H3C10, H3C7, H4C14, H4C3, H4C5, H4C8, HACD4, HADH, HAGH, HBA1, HBA2, HBB, HBD, HBE1, HBG1, HBG2, HBM, HBQ1, HCST, HDAC1, HDGF, HEBP1, HEMGN, HEXIM2, HFE, HGD, HIGD1A, HIPK2, HK1, HLA-A, HLA-B, HLA-DMA, HLA-DRA, HLA-DRB3, HLA-E, HLA-F, HLA-G, HMG20B, HMGB1, HMGB2, HMGN1, HMGN2, HNRNPA2B1, HNRNPD, HNRNPH3, HNRNPK, HNRNPR, HNRNPUL1, HNRNPUL2, HOMER2, HOXB6, HPCAL1, HSBP1, HSD17B12, HSP90AA1, HSPB1, HSPD1, HTATIP2, ICAM2, IDS, IFI27L1, IFI27L2, IFI6, IFITM1, IFITM2, IFITM3, IFRD1, IFT38, IGF2BP2, IGF2BP3, IKBKG, IL10, IL18, IL2RB, ILK, INF2, INIP, INKA1, INSIG1, IPO11, IQGAP2, IRAG2, IRX1, ISCA1, ISCU, ITFG1, ITGA2B, ITGAM, ITGB1, ITGB2, ITGB3, ITGB3BP, ITGB5, ITIH5, ITM2A, ITM2B, IVNS1ABP, JAM3, JARID2, JMJD8, JTB, JUND, KANSL3, KAT2B, KAT6A, KCNH3, KCNH6, KCTD20, KIAA0513, KIAA1191, KIAA2013, KIF2A, KIFAP3, KIFC3, KLF15, KLF2, KLF6, KLF9, KLHDC3, KLHL35, KLHL5, KLRB1, KLRF1, KRTCAP2, LAIR1, LAMP1, LAMP5, LAMTOR1, LAMTOR2, LAMTOR5, LAPTM4B, LAPTM5, LASP1, LAT, LCN2, LCOR, LCP1, LDHA, LDHB, LDLRAP1, LEPR, LEPROT, LGALS12, LGALS8, LGALSL, LGMN, LHFPL2, LILRB1, LILRB3, LIMS1, LIPA, LIPC, LMBRD1, LMNA, LMO2, LPAR5, LPP, LRBA, LRP10, LRRC28, LRRC8D, LRRFIP1, LSM1, LSM14A, LSMEM1, LTA4H, LTAP1, LY6G5C, LY6G6F, LYL1, LYN, LYPLAL1, LYRM1, LYZ, MACROH2A1, MAP1LC3B, MAP2K3, MAP3K5, MAP3K7CL, MAP4K2, MAP4K5, MAP7D1, MAPK3, MAPKAPK3, MAPRE1, MAPRE2, MARCHF2, MARCHF6, MARF1, MAST4, MAT2B, MATK, MATR3, MAX, MBNL1, MBNL3, MBP, MCEMP1, MCM6, MCM8, MCMDC2, MCTP1, MCUR1, MDH2, MED16, MEIS1, MEPCE, METTL21A, METTL22, MFAP3L, MFF, MFN2, MFNG, MFSD1, MFSD6, MIF4GD, MINDY1, MKKS, MKRN1, MMD, MMGT1, MMRN1, MOB1A, MOB1B, MOB3C, MORF4L1, MPC1, MPC2, MPL, MPP1, MRFAP1, MRPL37, MRPS6, MSANTD3, MSH3, MSN, MSRB3, MTCH1, MTFR1L, MTHFD2L, MTMR12, MTPN, MTRF1L, MTSS1, MTURN, MUC6, MXD1, MYADM, MYH9, MYL12A, MYL2, MYL6, MYL9, MYLK, MYOM1, NACA, NAE1, NAP1L1, NAP1L4, NBPF10, NBPF20, NCK2, NCKAP5, NCOA1, NCOA3, NCOA4, NCOA7, NDUFA1, NDUFA6, NDUFAF3, NDUFB3, NDUFB8, NDUFS5, NEDD8, NENF, NEXN, NFE2, NFIB, NHERF1, NIN, NINJ2, NKD2, NME1-NME2, NME2, NME4, NNT, NOMO1, NOMO2, NONO, NOP10, NOP53, NPC2, NPL, NPRL3, NPTN, NRDC, NREP, NRGN, NT5C2, NT5C3A, NT5M, NTAN1, NUCB1, NUCKS1, NUDT3, NUMB, NUTF2, OAZ1, OCIAD1, OCRL, ODC1, OGA, ORC6, ORMDL3, OSBP2, OSTF1, OXTR, P2RX1, P2RY12, PABIR2, PABPC1, PABPC4, PACSIN2, PADI4, PAIP2, PANK2, PARK7, PARP8, PARVB, PBX3, PCBP1, PCBP2, PCDHGB6, PCED1B, PCGF5, PCLAF, PCMT1, PCMTD1, PCNP, PDCD10, PDCD7, PDE4C, PDE5A, PDGFC, PDLIM1, PDLIM7, PDZK1IP1, PEA15, PEAR1, PECAM1, PEDS1, PELI2, PF4V1, PFDN5, PFN1, PGAM4, PGD, PGK1, PGM1, PGRMC1, PHGDH, PHKB, PI4KA, PIAS4, PIP4K2A, PIP4K2B, PIP4P2, PITHD1, PJA2, PKIA, PKM, PLA2G12A, PLAAT1, PLEK, PLEKHO1, PLIN3, PLOD2, PLXDC2, PNMA1, PNPT1, PNRC2, POC1B, POFUT1, POLE3, POLR1D, POLR2G, POMP, POTEF, PPA2, PPBP, PPIAL4A, PPID, PPIL3, PPP1CB, PPP1CC, PPP1R14A, PPP1R15A, PPP1R18, PPP2CA, PPP2R2B, PPP2R2D, PPP2R5A, PPP3R1, PPP6C, PRDX5, PRDX6, PRICKLE4, PRIM2, PRKAB2, PRKAR1A, PRKCA, PRKCB, PRKCD, PRKCQ, PRNP, PROS1, PROSER2, PRR13, PRR14, PRTFDC1, PRUNE1, PRXL2A, PSAP, PSMA1, PSMA6, PSMB1, PSMB10, PSMB8, PSMC1, PSMC5, PSMD12, PSMD6, PSME1, PSME4, PSMF1, PSTPIP2, PTBP1, PTCRA, PTGS1, PTK2, PTMA, PTP4A2, PTPA, PTPN12, PTPRA, PTTG1IP, PVALB, PYCR2, PYGL, R3HDM4, RAB10, RAB11A, RAB11FIP3, RAB13, RAB2B, RAB31, RAB32, RAB37, RAB4A, RAB5B, RAB5IF, RAB6A, RAB7A, RAB8A, RAB8B, RABGAP1L, RAC1, RAC2, RACK1, RALB, RALGDS, RAP1B, RAP2A, RASGRP2, RASSF5, RBM38, RBPMS2, RBX1, RCC2, RCOR3, RDH11, REEP5, REPS2, REXO2, RGCC, RGS10, RGS18, RGS2, RHBDD1, RHEB, RHOA, RHOBTB1, RHOC, RHOG, RILPL1, RIOK3, RIPOR2, RMC1, RNASEK, RNASET2, RNF10, RNF11, RNF115, RNF130, RNF14, RNF213, RNF38, RNF7, RO60, ROCK2, RPA1, RPL10A, RPL11, RPL12, RPL13A, RPL15, RPL17, RPL18, RPL18A, RPL19, RPL23, RPL27, RPL27A, RPL3, RPL30, RPL32, RPL35, RPL35A, RPL36AL, RPL37A, RPL38, RPL4, RPL41, RPL5, RPL6, RPL7A, RPL7L1, RPL8, RPL9, RPLP1, RPLP2, RPN1, RPN2, RPS10, RPS11, RPS12, RPS13, RPS14, RPS15, RPS15A, RPS16, RPS17, RPS18, RPS19, RPS2, RPS20, RPS24, RPS25, RPS27, RPS27A, RPS27L, RPS28, RPS29, RPS3, RPS3A, RPS4X, RPS6, RPS8, RPS9, RPSA, RSU1, RTEL1, RTF1, RTF2, RTN1, RTN3, RTN4, RUFY1, RYBP, S100A10, S100A6, S100A8, S100A9, SAMD14, SARAF, SAT1, SCGB1C1, SCYL2, SDCBP, SDHA, SDHAF2, SEC14L1, SEC14L5, SEC61B, SELENOT, SELENOW, SELP, SEMA4D, SEMA6B, SEPTIN11, SEPTIN4, SEPTIN5, SEPTIN7, SEPTIN9, SERF2, SERINC3, SERP1, SERPINB1, SERPINB6, SERPINE2, SESTD1, SET, SETD3, SF3A2, SFT2D1, SH2B3, SH3BGRL, SH3BGRL2, SH3BGRL3, SH3GLB1, SHCBP1, SHOC2, SIAH2, SKAP2, SKP1, SLA2, SLBP, SLC10A3, SLC16A12, SLC24A3, SLC25A3, SLC25A37, SLC25A39, SLC25A5, SLC25A51, SLC2A3, SLC30A5, SLC35D2, SLC35D3, SLC35E1, SLC37A1, SLC39A3, SLC40A1, SLC44A1, SLC44A2, SLC44A4, SLC66A2, SLC67A1, SLC8A3, SLC9A1, SLMAP, SLX4, SMAP2, SMARCA2, SMIM3, SMOX, SMS, SMYD3, SNAP23, SNCA, SNN, SNRNP48, SNRPB, SNRPD2, SNRPN, SNTB1, SNU13, SNX3, SOD1, SOD2, SPARC, SPC25, SPCS1, SPCS2, SPINT2, SPNS1, SPOCD1, SPOP, SPRYD3, SPSB3, SQSTM1, SRGN, SRP14, SRP9, SRRT, SRSF2, SRSF4, SRSF5, SRSF6, SRSF8, SRSF9, SSBP2, SSR4, SSU72, ST3GAL3, ST6GAL1, ST7, STAT3, STAU1, STK24, STK26, STK38, STK4, STK40, STOM, STRADB, STRAP, STX11, STX16, STX7, SUMO2, SUMO3, SUN2, SUPT4H1, SUSD1, SUSD3, SVBP, SVIL, SWI5, SYF2, SYNM, SYTL4, SZRD1, TACC1, TAF10, TAGLN2, TAL1, TALDO1, TAMALIN, TANGO2, TAX1BP1, TAX1BP3, TBC1D10B, TBC1D15, TBPL1, TBXAS1, TC2N, TCAF1, TCEAL3, TCEAL9, TCP1, TENT5C, TERF2IP, TFPI, TGFB1I1, TGFBR2, TGOLN2, THAP11, THAP12, THBS1, THOC2, THOC7, TIMP1, TJP2, TLE5, TLK1, TLN1, TM6SF1, TMA7, TMBIM1, TMBIM4, TMBIM6, TMED3, TMEM106C, TMEM123, TMEM140, TMEM158, TMEM17, TMEM183A, TMEM185A, TMEM219, TMEM230, TMEM258, TMEM267, TMEM50A, TMEM60, TMEM87A, TMEM91, TMEM9B, TMOD1, TMSB10, TMSB4X, TNFRSF14, TNFSF13B, TNFSF4, TNK2, TNNC2, TNS3, TOMM7, TP53BP2, TPD52L2, TPI1, TPM1, TPM3, TPM4, TPP1, TPRA1, TPRG1L, TPST2, TPT1, TRA2B, TRABD, TRAK2, TRAM1, TRAPPC1, TRAPPC2, TRAPPC5, TREML1, TRIM10, TRIM58, TRIM8, TRIP12, TRMT5, TSC22D1, TSC22D3, TSPAN18, TSPAN32, TSPAN33, TSPAN9, TSPO, TST, TTC21B, TTC39B, TTYH3, TUBA1A, TUBA1B, TUBA1C, TUBA3D, TUBA4A, TUBB, TUBB1, TUBB4B, TUG1, TVP23B, TWF2, TWSG1, TXN, TXNIP, TYROBP, U2AF2, UBA52, UBA7, UBAC2, UBASH3B, UBB, UBC, UBE2D3, UBE2E1, UBE2E3, UBE2F, UBE2H, UBE2J1, UBE2L6, UBE2M, UBL4A, UBL5, UBN1, UBXN2A, UBXN6, UGP2, UIMC1, ULK1, UNC45A, UQCRH, UQCRHL, URM1, UROD, USF2, USP39, UXT, VAMP7, VAMP8, VCF1, VCF2, VCL, VDAC1, VDAC3, VGLL4, VIM, VKORC1, VMP1, VPS28, VPS29, VPS37B, VPS37C, VPS41, VTI1B, VWA8, VWF, WAC, WAS, WASF3, WASHC1, WASHC3, WBP2, WDR1, WDR83OS, WHR1, WIPF1, WIPI1, WNK1, WRNIP1, WWP1, XK, XPNPEP1, XPNPEP3, XPO7, XRCC2, XTBD1, YBX1, YBX3, YIF1B, YIPF6, YPEL3, YPEL5, YWHAG, YWHAH, YWHAQ, YWHAZ, YY1, YY1AP1, ZBTB34, ZC3H11B, ZCCHC17, ZDHHC7, ZFAND1, ZFAND2A, ZFAND2B, ZFAND5, ZFAND6, ZFP91, ZFYVE21, ZMAT2, ZMAT3, ZMPSTE24, ZMYND11, ZMYND12, ZNF14, ZNF185, ZNF207, ZNF232, ZNF385D, ZNF394, ZNF428, ZNF430, ZNF486, ZNF549, ZNF652, ZNF672, ZNF674, ZNF682, ZNF738, ZYX

Column: 13223_2021_584_MOESM3_ESM.xlsx-GSEA-BP-GO-100overexpressed-genes-Unnamed_1
Caption: results included various themes, including insulin-like growth factor 2 mRNA-binding proteins, interleukin 4 and 1**3**  Additional file 3: Table S3. Results of gene ontology analyses
Genes (91): ABCA1, ADA2, ADAMDEC1, ADGRG1, ANXA1, ARID5B, BCAS1, BTN3A2, C1QB, C9orf152, CCL2, CD163L1, CD24, CD3D, CD44, CD8A, CDC20, CDCA7, CEACAM5, CHGA, CHGB, CLCA1, COL1A2, COL3A1, COL6A3, CPA3, CPVL, CRISPLD2, CTSG, DCN, DEFA1B, DEFA6, DHRS9, DKK3, DLL1, DNASE1L3, DNMT1, ELAPOR1, ENPP2, EP300, FCER1G, FCGBP, FNBP1, FNBP4, FYB1, GCG, GIMAP6, GPNMB, GPX2, HCLS1, HEPACAM2, HLA-DQA1, HMGCS2, IGLL1, IL7R, ITLN1, ITLN2, LYZ, MECOM, MMP9, MS4A6A, MUC1, MUC2, MXRA5, MYB, NKTR, OLFM4, PARM1, PDGFRA, PILRB, PKP2, PLA2G2A, PLAT, PPP1R1B, RAC2, REG1A, REG3A, REG4, RETNLB, RSRP1, SLC12A2, SRGN, SST, ST6GAL1, SUGP2, TIA1, TOP2A, TYROBP, UBE2C, VCAM1, VWF

Column: 13223_2021_Article_584.nxml--Gene
Caption: 115 underexpressed. The top overexpressed genes included FCGBP, MUC2, and DEFA1B (Table 3). Conversely, PDE**4**  Top 10 transcripts underexpressed in ileal mucosa ranked by increasing absolute log2 fold change (logFC) in asthma vs controls. FDR—false-discovery ratio (Benjamini-Hochberg)LOC440525LOC731789PDE4ALOC100129201PCK1TAF13LOC100130422HINT3KREMEN2
Genes (5): HINT3, KREMEN2, PCK1, PDE4A, TAF13
